Source: Rummagene, which extracts columns of genes from supplementary tables. Genes are given as human symbols even where the study used another organism, and not in the table's order.

Genes (6): ANPEP C1QTNF1 CRP HSD11B1 IL6 TG
Column: CDTP2019-4183781.nxml--Indicator
Caption: (P<0.05), while CTRP1 levels were not significantly associated with TNF-α and IL-6 (Figure 4, **Table 6**)  Pearson analysis of the association among CTRP1, APN, TNF-α, and IL-6rAPNCTRP1TNFaIL6

Paper: PMC6739797
